Gene lists read by software from the paper's tables and supplementary files (Rummagene). Names were converted to human gene symbols, whatever the organism studied; row order is not kept.

Genes (8): C12orf57, C2, C3, C4A, C5, C6, C7, C9
Column: v1.xml-Table_5-1_Effect_of_instrumentality_in_control_participants

Paper: PMC3727282
